Paper: PMC11000231 (part 1 of 2)
Source: Rummagene, which extracts columns of genes from supplementary tables. Genes are given as human symbols even where the study used another organism, and not in the table's order.

Column: Table_1.xlsx-S1-Differentially_expressed_genes
Genes (2226): AADAT AARS2 ABCA8 ABCB10 ABCD2 ABHD18 ABHD2 ABHD3 ABI1 ABLIM3 ACAD8 ACAD9 ACER2 ACIN1 ACKR4 ACMSD ACO1 ACOD1 ACOT8 ACOX1 ACP2 ACSBG2 ACSF3 ACSL3 ACSM4 ACTL6B ACTR2 ACY1 ADAM29 ADAM32 ADAMTS1 ADAMTS12 ADAMTS4 ADAMTS6 ADAMTSL5 ADAP2 ADGRB2 ADISSP ADK ADM2 ADNP2 ADORA3 ADPRM ADRA2A AEBP2 AFDN AFF4 AGBL1 AGBL3 AGT AHDC1 AHI1 AHRR AK4 AKAP17A AKAP4 AKIRIN1 AKR1C1 AKR1C2 AKR1C3 AKR7L AKT1 ALCAM ALDH16A1 ALDH2 ALDH4A1 ALG6 ALKBH2 ALKBH4 ALOX12B ALOX5 AMER3 AMH AMN AMZ2 ANAPC10 ANAPC13 ANAPC4 ANGPTL6 ANKHD1-EIF4EBP3 ANKIB1 ANKRD24 ANKRD30A ANKRD35 ANKRD40 ANKS1B ANO3 ANO4 ANO6 ANTKMT ANXA4 ANXA7 AP1S1 AP1S2 AP2B1 AP3S1 AP4E1 AP4S1 AP5M1 AP5S1 APBB2 APEX2 APH1B APIP APOC1 APOLD1 APP AQP5 ARF6 ARFGAP1 ARHGAP15 ARHGAP21 ARHGAP24 ARHGEF10L ARHGEF19 ARL10 ARL15 ARL5B ARL6IP1 ARL6IP5 ARL6IP6 ARPC1A ARPC3 ARSF ARV1 ARVCF ASAH2 ASB11 ASPA ATAD1 ATAT1 ATF1 ATG12 ATG2B ATG3 ATG5 ATP13A2 ATP1A3 ATP5F1D ATP5MGL ATP6V0D2 ATP6V1G1 ATP6V1H ATXN2L ATXN3 ATXN3L AVP B3GALT5 B3GALT9 B3GLCT B9D2 BABAM1 BAG4 BAX BAZ2A BCAS2 BCORL1 BCS1L BDKRB1 BEST3 BEX1 BGLAP BHLHE22 BHLHE23 BIK BIRC2 BLMH BLNK BLOC1S1 BLOC1S3 BLOC1S6 BMPR1A BNIP2 BOC BOD1L2 BPGM BPIFA1 BPIFB1 BRD3OS BRD4 BSN BTBD6 BTF3L4 BTG1 BTK BTN2A1 BTNL2 BUB3 BUD13 C11orf21 C11orf58 C11orf97 C12orf56 C15orf62 C18orf32 C19orf18 C19orf33 C19orf73 C1QL4 C1QTNF4 C1orf198 C1orf54 C20orf202 C20orf204 C21orf58 C22orf15 C2CD3 C2CD4C C2CD5 C2orf69 C2orf76 C4BPA C5orf58 C6orf132 C6orf136 C6orf47 C6orf62 C9orf78 C9orf85 CA8 CACNA2D4 CACTIN CALHM5 CALM2 CAMKK1 CAMSAP1 CAPG CAPN15 CARF CARMIL3 CARS2 CASKIN1 CATSPER1 CATSPERE CBARP CBX2 CBX5 CCDC120 CCDC134 CCDC144A CCDC15 CCDC152 CCDC160 CCDC17 CCDC171 CCDC180 CCDC181 CCDC33 CCDC59 CCDC71 CCDC78 CCDC81 CCDC82 CCDC85B CCER2 CCL21 CCM2L CCNA1 CCNG1 CCNG2 CCNH CCNI CCNT2 CCR10 CCS CCZ1B CD14 CD163 CD19 CD2BP2 CD36 CD44 CD47 CD63 CD68 CD79A CD81 CD96 CDC23 CDC42EP5 CDC42SE2 CDC50A CDC73 CDCP2 CDH17 CDH22 CDK1 CDK5RAP1 CDK9 CDKN2B CDS2 CDX4 CDY2A CDYL CEACAM18 CEACAM4 CEACAM5 CEBPA CEL CELSR3 CENPT CEP162 CEP164 CEP170B CEP57L1 CEP72 CERS2 CFAP119 CFAP210 CFAP300 CFAP44 CFAP97 CFHR1 CGN CHADL CHCHD10 CHD1L CHD8 CHMP3 CHRDL1 CHRNA4 CHRNA7 CHST6 CHTF18 CHTOP CHUK CIAO2A CIB2 CIC CIMIP2A CIROZ CISD2 CLASP2 CLASRP CLCC1 CLCNKB CLDN2 CLDN3 CLDN7 CLEC18C CLEC2B CLEC2D CLEC4M CLEC7A CLIC6 CLMN CLSTN2 CLUH CMKLR1 CMTM1 CMTM4 CMTR2 CNEP1R1 CNGA2 CNIH1 CNOT10 CNOT12 CNOT7 CNPPD1 CNRIP1 CNTD1 CNTN6 CNTNAP2 COG3 COL22A1 COMMD3 COP1 COPA COPS4 COPS5 COPS8 COPZ2 COQ10B COQ8B CORO2A CORO6 COTL1 COX4I1 COX6B1 COX7A2L CP CPA3 CPAMD8 CPEB1 CPNE1 CPVL CPXCR1 CRACD CRAT CREB3L1 CREG1 CREG2 CRIPT CRLF2 CRLF3 CROCC CRYAB CRYBB1 CRYZL1 CSN2 CSTPP1 CTDSPL2 CTNND2 CTRB2 CTSE CTSK CTSO CTSS CTTNBP2NL CTU1 CTXN1 CTXN2 CUL3 CUL4A CUL5 CWF19L2 CXCR4 CYFIP1 CYP2S1 CYP3A4 CYP46A1 CYP4Z1 CYP8B1 CYTH2 DAB2 DACH2 DAO DAP3 DAZAP2 DBH DCAF12L2 DCAF17 DCAF5 DCC DCDC1 DCHS2 DCLK2 DCUN1D1 DCUN1D4 DDI2 DDIT4L DDRGK1 DDX27 DDX39B DDX46 DDX5 DECR1 DEFB130A DEFB135 DEK DENND1A DERA DERL3 DERPC DFFB DGKQ DHRS9 DHX35 DHX8 DHX9 DIABLO DIAPH1 DIAPH2 DIRAS2 DKKL1 DLST DMAC2 DMC1 DMPK DMRT3 DMWD DMXL1 DNAAF2 DNAH10 DNAH14 DNAJA2 DNAJB14 DNAJC11 DNAJC24 DNAJC3 DNAJC7 DNASE1L2 DNM1 DNTTIP2 DOK2 DOK7 DOT1L DPH1 DPM1 DPPA4 DPY19L4 DPY30 DPYSL4 DROSHA DSN1 DTWD1 DTX1 DUSP11 DUSP12 DUSP15 DUSP21 DUSP6 DYNC1LI2 E2F5 E4F1 ECHDC2 ECM2 EEF1AKMT2 EEF1B2 EEF2 EFHB EFNB3 EGFR EHHADH EID2 EIF1B EIF2AK3 EIF2B4 EIF2B5 EIF2S3B EIF3F EIF3H EIF3M EIF4A2 ELAC2 ELAPOR1 ELAVL2 ELF2 ELFN1 ELMO1 ELMO2 ELMOD2 ELOVL5 ELP2 EMC10 EMD EME2 EMILIN1 EMILIN2 EMP2 EMSY EN2 ENKD1 ENOPH1 ENPEP ENPP6 ENSA ENTPD1 ENTPD3 ENTPD4 ENTPD8 ENTREP3 EPB41L1 EPGN EPHA3 EPHA7 EPHB4 EPS8L1 EPS8L3 ERCC6L2 ERG ERGIC2 ERICH6B ERLEC1 ERVMER34-1 ESCO2 ESPN ESPNL ESR1 ETAA1 ETNK1 ETV2 EVX2 EXOC5 EXOC8 EXOSC10 EXT2 EXTL3 F8A2 FAAP24 FADS2 FAM114A1 FAM13A FAM13B FAM149B1 FAM161B FAM171B FAM181A FAM193B FAM20A FAM20B FAM219A FAM221A FAM221B FAM222B FAM234B FAM240A FAM3C FAM53C FAM76B FAM81B FAM90A1 FANCM FARS2 FAXDC2 FBXL17 FBXL2 FBXL22 FBXL5 FBXL6 FBXL7 FBXO2 FBXO25 FBXO32 FBXO4 FBXO41 FBXO8 FBXW10 FBXW11 FBXW9 FCER1A FCGBP FCGR2A FCGR2B FCGR2C FDCSP FDX2 FEM1A FGB FHDC1 FHIP2B FITM1 FITM2 FKTN FLT4 FNBP1 FNDC10 FNIP2 FOXA3 FOXB1 FOXD1 FOXI3 FOXN2 FOXN3 FOXO6 FOXP4 FOXRED2 FPR3 FRG1 FRRS1 FRZB FSAF1 FSCB FSD1 FSD1L FSHR FUBP3 FUCA1 FUS FUT6 FXN FXYD6 FYB2 FYTTD1 FZD1 FZD3 G2E3 G3BP2 GABARAPL1 GABPA GABRA5 GABRB1 GAD1 GALK1 GALNT14 GALNT9 GALR3 GAMT GANAB GARIN1B GARNL3 GAS2L3 GAS7 GASK1B GAST GATAD2B GATM GBA2 GCC2 GDF5 GDNF GFM2 GFRA2 GFY GGT5 GH1 GID8 GIGYF2 GIT2 GJA8 GLB1L2 GLB1L3 GLI4 GLIS1 GLMN GLRA1 GLRA3 GLT1D1 GLT6D1 GLYR1 GNA13 GNAI2 GNAI3 GNB4 GNG13 GNG2 GNG7 GOLGA5 GOLGA6A GOLT1B GORAB GOT1L1 GP1BA GPC5 GPD1L GPHA2 GPI GPNMB GPR101 GPR132 GPR141 GPR15 GPR150 GPR161 GPR180 GPR55 GPR78 GPR88 GPRASP3 GPSM2 GPX7 GRID2IP GRIK3 GRIN2C GRM1 GRN GSK3A GSKIP GSTM5 GSTO1 GTF2IRD2B GUCY1B1 GYPA GZF1 H2AZ1 H2BC26 H3-3B H3-4 H3C11 H3C13 H4C12 H4C15 H4C16 HABP2 HACL1 HAGH HAUS6 HBM HCFC1R1 HCLS1 HCN2 HCN4 HDAC11 HDDC3 HDGF HDGFL1 HDHD5 HDIP1 HECTD1 HES2 HEXB HEXD HGH1 HIF1AN HIGD2A HINT1 HIRA HIRIP3 HLA-B HLA-DMB HLA-DPA1 HLA-DPB1 HLA-DRA HLA-DRB1 HLA-DRB5 HMG20B HMGB2 HMGN1 HMGN2 HMGN4 HMGN5 HMGXB3 HMOX1 HMX1 HNMT HNRNPDL HNRNPH1 HNRNPH3 HNRNPL HNRNPUL1 HOMER3 HOOK2 HOOK3 HOXA10 HOXA13 HOXB3 HOXB4 HOXD1 HOXD11 HOXD3 HRH1 HS3ST1 HS3ST3A1 HTR2A HYAL1 HYCC2 HYDIN IBTK ID3 IDNK IDUA IER3 IER5L IFI30 IFITM2 IFNA7 IFNA8 IFNGR1 IFT22 IFT43 IGF2R IGFL2 IGHMBP2 IGSF11 IGSF21 IKZF2 IL10RB IL13RA1 IL13RA2 IL17RC IL9R IMPA2 INCA1 INCENP ING2 INO80D INSIG1 INSIG2 INSL4 INTS10 INTS3 IP6K1 IP6K2 IQCF2 IREB2 IRF2BPL IRGQ IRS1 IRX3 ISCU ITGAE ITSN1 IYD JPH2 KANSL2 KAT2B KCNA7 KCND3 KCNG2 KCNH7 KCNK4 KDELR3 KDM7A KHDRBS1 KHK KIAA1549 KIAA1755 KIF11 KIF13A KIF16B KIF24 KIF2A KIF3A KIF4A KIF5B KIF9 KIFC2 KIN KIRREL2 KLC1 KLF4 KLF7 KLF9 KLHDC2 KLHL20 KLHL31 KLKB1 KRABD3 KRABD5 KRAS KRCC1 KRR1 KRT28 KRT32 KRT4 KRT40 KRT5 KRT9 KRTAP1-3 KRTAP1-4 KRTAP10-3 KRTAP10-7 KRTAP10-9 KRTAP17-1 KRTAP19-2 KRTAP19-8 KRTAP2-4 KRTAP23-1 KRTAP3-2 KRTAP3-3 KRTAP4-3 KRTAP4-9 KRTAP5-1 KRTAP5-3 KRTAP9-1 KRTCAP2 KSR1 KYAT3 L3HYPDH L3MBTL1 LAGE3 LAMB2 LAMP2 LAMTOR3 LANCL1 LARP7 LAS1L LATS2 LAX1 LBX1 LCE1C LCN15 LCN6 LCOR LDHC LEAP2 LEMD1 LEMD3 LHFPL2 LHFPL4 LHX3 LHX6 LIG3 LIG4 LILRB4 LIMA1 LIMK1 LIMS4 LINGO2 LIPA LIPG LIPM LKAAEAR1 LMAN2 LMO2 LMX1B LOC102723971 LOC400499 LPAR6 LPCAT1 LPL LPP LRBA LRFN3 LRIF1 LRP10 LRP1B LRP3 LRRC15 LRRC24 LRRC26 LRRC40 LRRC45 LRRC4C LRRC8C LRRFIP1 LRRFIP2 LRRN2 LSM8 LSMEM1 LSR LTA4H LTB4R2 LURAP1L LYG2 LYPD8 LYPLA1 LYRM1 LYRM7 LYRM9 LYSMD2 LYST LYVE1 MAB21L2 MAB21L3 MAD2L1 MAFA MAFB MAGED2 MAGEE1 MAML1 MAMSTR MAN2A1 MANSC4 MAP10 MAP1S MAP2K4 MAP4K5 MAP6 MAPK4 MARCKS MARK1 MARVELD1 MASP2 MAST1 MATN2 MBD3 MBLAC1 MBLAC2 MBNL1 MBNL2 MBNL3 MCCC1 MCM3 MCMDC2 MCPH1 MCRIP2 MDC1 MDN1 MECOM MED10 MED13 MED17 MED30 MED31 MED7 MEGF8 MEIG1 MEIS3 MESP1 METAP2 METTL21A METTL25 METTL26 METTL3 MEX3C MEX3D MGAT4D MGAT5B MICA MICOS10-NBL1 MID1IP1 MILR1 MINDY3 MIOX MIP MIS12 MKS1 MLH1 MLST8 MLYCD MMADHC MMP15 MMP17 MMP21 MMS19 MMUT MNDA MNS1 MOB1B MOB4 MOGAT1 MOGS MOK MON1A MON1B MORF4L1 MOSPD3 MPC1 MPEG1 MPLKIP MPV17 MPV17L MPZ MRC1 MRFAP1 MRM1 MRPL10 MRPL2 MRPL33 MRPL43 MRPL58 MRPL9 MRPS26 MRPS30 MRS2 MS4A5 MS4A6A MSH4 MSS51 MT-ND5 MT1A MT1F MT1H MTA1 MTA2 MTCH1 MTF1 MTF2 MTG2 MTMR14 MTMR6 MTMR9 MTO1 MTOR MTR MUC2 MUCL3 MUTYH MYL12A MYL12B MYL6 MYMK MYO16 MYO7A MYOZ1 MZF1 N4BP2L2 NAA30 NAA38 NALF1 NANOG NAT14 NAT9 NBAS NBDY NCAPH NCK1 NCKAP1L NCOA4 NCOA6 NDST3 NDUFA3 NDUFA8 NDUFB11 NDUFB5 NDUFC1 NDUFS4 NDUFS7 NECAB2 NECAB3 NECTIN2 NEIL2 NEK10 NEMF NEMP1 NENF NEURL2 NFASC NFATC4 NFIC NFKBIL1 NFYB NGF NHLRC1 NHLRC2 NIBAN3 NID1 NID2 NINL NIP7 NIPA2 NIPSNAP3A NKAIN4 NKAPL NKIRAS2 NKRF NKX2-3 NKX2-5 NKX6-1 NLGN2 NLK NME4 NME9 NMT2 NOC2L NOL12 NOS2 NOTCH1 NOTCH2 NOTCH4 NPAT NPHP1 NPHS1 NPIPB12 NPIPB3 NPL NPLOC4 NPR3 NPS NPY4R NRBP1 NRP1 NSA2 NSMAF NSMCE2 NSMF NSRP1 NSUN2 NTNG1 NUCKS1 NUDCD3 NUDT22 NUDT3 NUDT8 NUP107 NUP210L NUP54 NUTM2F NVL NXNL2 NXPH1 NXPH2 OAZ1 ODAD4 ODR4 OGFOD1 OGFOD2 OGFR OLFM3 OLR1 ONECUT1 ONECUT3 OPA1 OPLAH OPRD1 OR10G2 OR10J1 OR10J5 OR10T2 OR13H1 OR1G1 OR1L3 OR1M1 OR2A4 OR2AK2 OR2H1 OR2J3 OR2L3 OR2T3 OR4P4 OR51E1 OR51F2 OR51G1 OR52B2 OR52E6 OR52I2 OR52N2 OR56A4 OR5M1 OR5W2 OR6B2 OR7D2 OR7G1 OR8B4 OR8B8 OR9G1 OR9Q1 ORMDL1 ORMDL3 OSBP2 OSBPL10 OSBPL8 OSCAR OSTCP2 OSTM1 OTOP2 OTP OXT P2RX3 P2RY12 P2RY14 P2RY6 P3H4 PACSIN2 PAEP PAK2 PAK4 PAPLN PAQR7 PARD3B PARS2 PBX2 PC PCBD2 PCCA PCDH19 PCDH8 PCDHGA5 PCDHGA7 PCIF1 PCNP PCNT PCNX3 PCSK1N PDCD10 PDE11A PDE6A PDE8A PDGFC PDIK1L PDK4 PDLIM3 PDS5A PDS5B PDZRN4 PELI2 PELP1 PENK PER3 PEX11B PEX26 PEX3 PEX6 PFDN4 PFDN6 PFKL PFN4 PGAM2 PGAP2 PGC PGCKA1 PGM2 PGRMC1 PGS1 PHACTR2 PHAX PHF8 PHKB PHKG2 PHLDB2 PHOX2A PHOX2B PHYHIPL PIAS3 PICALM PICK1 PID1 PIGQ PIGS PIH1D1 PIK3C2A PIK3R5 PIP4K2A PITHD1 PITPNA PITPNM1 PITPNM3 PKHD1 PKIB PKLR PLA2G4A PLA2G4C PLA2G4E PLAC1 PLAC8L1 PLAU PLBD2 PLCD4 PLCG1 PLEC PLEKHA3 PLEKHF2 PLEKHS1 PLP2 PLPPR4 PLS3 PLSCR4 PLXDC2 PLXNA2 PLXNB2 PNISR PNLIPRP1 PNPLA2 POC1B POC5 POFUT4 POGK POLK POLR2A POLR2C POLR2M POM121 POMGNT2 PON1 PON3 POR POU1F1 POU3F1 PPA2 PPARGC1A PPCDC PPDPF PPHLN1 PPIP5K1 PPIP5K2 PPL PPP1R12A PPP1R13B PPP1R27 PPP6C PPP6R2 PPP6R3 PPT1 PRAF2 PRB3 PRCC PRDM11 PRDM16 PRDX3 PRELID1 PREP PRKAA1 PRKACB PRKAG3 PRKD3 PRKRA PRL PROC PROK1 PROSER3 PRPF18 PRPF8 PRPS1 PRR14 PRR15 PRR15L PRR36 PRR5-ARHGAP8 PRSS16 PRSS27 PRSS36 PRSS37 PRSS48 PRTN3 PRUNE2 PSAP PSD PSMA8 PSMG4 PTGER4 PTGR2 PTGS1 PTH2 PTK2 PTMS PTPMT1 PTPN21 PTPN22 PTPN23 PTPRM PTPRN PYM1 PYROXD1 QSOX2 QTGAL R3HCC1L R3HDML RAB11FIP3 RAB18 RAB1B RAB31 RAB35 RAB39A RAB3A RAB3C RAB3GAP2 RAB42 RAB5A RAB5C RAB8B RAB9A RABEP2 RAC1 RACK1 RAD21 RAD23A RAD51C RAD51D RADIL RAI1 RALGDS RALYL RAMAC RAMP1 RANBP3 RAP1A RAP1B RAPGEF1 RAPGEF3 RAPGEFL1 RARS2 RASGEF1A RASGRF2 RASL11B RASSF2 RAVER1 RAX RBBP5 RBBP6 RBFA RBM10 RBM12 RBM17 RBM20 RBM33 RBM34 RBM38 RBM44 RBM47 RBM6 RBMS1 RBP2 RCBTB2 RCHY1 RCN2 RDH13 REEP5 REEP6 REG1B RELL1 RELL2 REPS1 RERG RESF1 REXO1 REXO5 RFPL4B RGPD1 RGS10 RGS11 RGS21 RGS3 RHEBL1 RHNO1 RHO RHOT2 RIBC2 RILPL2 RIMBP2 RIN2 RIPOR1 RMDN1 RMND5B RNASE6 RNASET2 RND3 RNF10 RNF11 RNF111 RNF114 RNF121 RNF125 RNF138 RNF139 RNF146 RNF148 RNF170 RNF2 RNF222 RNF26 RNF32 RNF6 RNFT1 RNFT2 RNPEP ROGDI RP2 RP9 RPAIN RPE65 RPL12 RPL13A RPL17 RPL18 RPL24 RPL26 RPL27 RPL29 RPL36A RPL36AL RPL4 RPL5 RPL7 RPL9 RPLP1 RPS10-NUDT3 RPS15A RPS19 RPS27A RPS27L RPS3 RPS4X RPS5 RPS6KA5 RPS6KB2 RPS7 RPS9 RPTOR RPUSD3 RRAGC RRM2B RRP1B RSBN1L RSPH6A RSPH9 RSPRY1 RTKN2 RTL6 RTL8B RTP1 RUFY2 RUFY3 RWDD3 RXFP2 S100G SAC3D1 SACK1F SACM1L SAMD1 SAMD12 SAMD15 SAMTOR SAR1A SARAF SARNP SATB1 SBK3 SBNO2 SCAF11 SCAND3 SCARF2 SCART1 SCFD1 SCG3 SCGB1A1 SCGB2A1 SCGB2B2 SCGB3A1 SCIMP SCNN1G SCP2 SCRN2 SCRT1 SDCBP SDF2 SDR16C5 SEBOX SEC11A SEC22A SELENOH SELENOP SELENOT SEMA4G SEMA6C SENP7 SEPTIN1 SEPTIN9 SERPINB6 SERPINE3 SERPINF1 SERPING1 SET SETD1A SETD4 SETDB2 SF3A1 SF3B3 SFT2D1 SFTPA2 SGK3 SGMS1 SH3PXD2B SH3TC2 SHFL SHH SHISA5 SHISA7 SHOC2 SHOX SIKE1 SIMC1 SIN3A SINHCAF SIRPD SIRT3 SKP1 SLC12A8 SLC16A3 SLC16A6 SLC17A4 SLC17A7 SLC22A31 SLC23A1 SLC23A2 SLC25A23 SLC25A3 SLC25A34 SLC26A8 SLC27A5 SLC2A14 SLC30A4 SLC30A7 SLC33A1 SLC34A2 SLC35A3 SLC35B2 SLC35B3 SLC35F5 SLC36A4 SLC37A1 SLC37A4 SLC39A4 SLC39A7 SLC45A2 SLC66A1 SLC8A3 SLC9A1 SLCO2B1 SLFN11 SLFNL1 SLU7 SLURP1 SMAD2 SMARCA2 SMARCAL1 SMARCB1 SMARCD1 SMC1A SMC4 SMCR8 SMIM10L2A SMIM10L2B SMIM19 SMIM20 SMIM3 SMIM35 SMIM7 SNAI2 SNCB SNRPD2 SNX14 SNX2 SNX24 SNX25 SNX3 SOBP SOCS4 SOCS7 SON SORBS3 SOX30 SOX4 SP140L SP4 SP8 SPAG7 SPANXA1 SPATA20 SPDYC SPDYE2 SPDYE8 SPECC1L SPEF2 SPEN SPHK1 SPINK5 SPMAP2L SPMIP11 SPOPL SPP1 SPRN SPRR2B SPRR2D SPRY1 SPSB4 SPTLC1 SPTSSA SRGAP2 SRGAP2C SRL SRP54 SRP9 SRPK2 SRRM1 SRRM4 SRRT SRSF5 SSPN SSR2 ST3GAL6 ST6GALNAC3 ST6GALNAC6 ST8SIA4 STAC3 STAM2 STAT6 STING1 STK17B STK39 STRA6 STRADB STRBP STRN3 STRN4 STUB1 STX12 STX7 STXBP3 SUCLG2 SUCNR1 SUGCT SULF2 SULT1C4 SUN3 SUPT20H SUPT4H1 SUPT6H SUPV3L1 SUSD2 SUSD6 SYCE1 SYCE2 SYK SYMPK SYNGAP1 SYNGR4 SYNM SYNPR SYT12 SYT5 TAC4 TAF10 TAF2 TAF6L TAF7 TAFA4 TAGLN2 TAL2 TAMALIN TAOK1 TARBP2 TARS2 TAS2R9 TATDN1 TATDN3 TAX1BP1 TBATA TBC1D10B TBC1D21 TBCA TBL1Y TBL2 TBX6 TCERG1L TCF20 TCF3 TDP1 TDP2 TDRD1 TEFM TEKT1 TEKT4 TEN1 TENT2 TENT5C TERF1 TEX13B TFE3 TFEC TGDS TGFB1I1 TGFBI TGFBRAP1 TGM6 THAP1 THBD THOC6 THSD1 THUMPD1 TIGD2 TIGD6 TIMCC TIMD4 TIMM22 TIPARP TIPE3 TJAP1 TKFC TKT TLR2 TLR7 TM2D1 TM2D3 TM6SF2 TM9SF4 TMCC3 TMCO1 TMED10 TMED2 TMED5 TMED7 TMED9 TMEM106B TMEM123 TMEM131 TMEM141 TMEM14A TMEM14B TMEM151A TMEM161B TMEM165 TMEM175 TMEM176A TMEM185B TMEM205 TMEM238 TMEM242 TMEM255B TMEM268 TMEM278 TMEM38B TMEM41B TMEM51 TMEM59 TMEM63B TMEM65 TMEM74B TMEM79 TMEM87B TMEM9B TMF1 TMOD3 TMPPE TMPRSS11F TMPRSS4 TMSB4X TMT1A TMUB1 TNFAIP1 TNFRSF11B TNFRSF13C TNFRSF17 TNNI3 TOMM20L TOP1MT TOP2A TOP3A TOPORS TOR2A TP53 TP53I3 TP73 TPBG TPMT TPP1 TPRKB TPSG1 TPT1 TPTE2 TRAK2 TRAM1 TRAPPC11 TRAPPC14 TRAPPC2 TRAPPC2B TRAPPC9 TRAT1 TRIM24 TRIM36 TRIM42 TRIM46 TRIM67 TRIP4 TRMT11 TRNAU1AP TRUB1 TSACC TSBP1 TSHZ3 TSLIG2 TSPAN32 TSPO TSPY3 TTC12 TTC22 TTC24 TTC33 TTC39B TTF1 TTI1 TTLL8 TUBA3D TUBA4B TUBG2 TUSC1 TUSC2 TVP23C TVP23C-CDRT4 TWF1 TXNDC17 TXNDC9 TXNIP TYMP TYW3 U2AF1L4 U2SURP UBA5 UBAP2 UBC UBE2B UBE2E1 UBE2F UBE2J1 UBE2O UBE2Q1 UBE2V1 UBE2W UBQLN1 UBQLN4 UCK1 UFL1 UFSP1 UFSP2 UGGT2 UGT2B11 UNC119 UNC13C UNC50 UNC5C UNC5D UNCX UPK1B UPRT UQCRC2 USE1 USP1 USP11 USP33 USP36 USP4 USP48 USP51 USP6 USP8 USP9X UTP25 UTS2R VAC14 VAX1 VCPKMT VCY1B VDAC3 VIM VIP VIPAS39 VPREB3 VPS13B VPS26A VPS29 VPS37A VPS37B VPS53 VPS9D1 VSIG4 VSTM2B VSTM5 VTCN1 WAPL WASF1 WASHC4 WASHC5 WBP1L WBP2 WDR24 WDR70 WDR73 WDR74 WDTC1 WIPF2 WIZ WNK2 WNT3A WSB1 WWC1 WWC2 XAB2 XAGE1A XCR1 XIRP2 XPO7 XRRA1 YBEY YDJC YIPF1 YIPF5 YIPF6 YTHDF1 YY1AP1 ZACN ZBTB12 ZBTB14 ZBTB43 ZBTB45 ZC3HAV1L ZC4H2 ZCCHC10 ZCCHC3 ZCCHC7 ZDHHC17 ZDHHC2 ZDHHC23 ZDHHC3 ZDHHC5 ZDHHC9 ZEB1 ZFAND1 ZFAND6 ZFHX4 ZFP41 ZFP69B ZFP92 ZFTA ZFTRAF1 ZGLP1 ZHX1-C8orf76 ZHX3 ZIC3 ZIC4 ZKSCAN2 ZKSCAN8 ZMYM4 ZMYM6 ZNF107 ZNF117 ZNF135 ZNF140 ZNF143 ZNF154 ZNF157 ZNF185 ZNF205 ZNF219 ZNF222 ZNF239 ZNF264 ZNF274 ZNF287 ZNF317 ZNF329 ZNF350 ZNF354B ZNF383 ZNF385C ZNF407 ZNF419 ZNF444 ZNF451 ZNF467 ZNF485 ZNF490 ZNF497 ZNF514 ZNF543 ZNF550 ZNF576 ZNF578 ZNF646 ZNF654 ZNF658 ZNF671 ZNF678 ZNF689 ZNF692 ZNF699 ZNF747 ZNF749 ZNF75A ZNF765 ZNF768 ZNF774 ZNF775 ZNF787 ZNF80 ZNF800 ZNF814 ZNF843 ZNF879 ZNF91 ZNHIT2 ZNHIT3 ZP3 ZSCAN16 ZSCAN18 ZSCAN32 ZSWIM8

Column: Table_1.xlsx-S2-Differentially_expressed_genes
Genes (183): A4GALT AASDHPPT ACBD3 ACBD4 ACTR6 ADSS2 ALPP ANGPT4 ARL5A ARL8B ASB8 ATG4B ATP5MG ATP5PD ATP5PO BAZ2B BET1 BRD2 BRD9 C8orf76 CDC40 CDC5L CEBPD CGGBP1 CHM CNFN COA5 COMMD2 COMMD8 COX14 CSPP1 DCPH1 DES DHFR2 EIF3A EIF3E EPC2 EVX1 FADD FAM204A FIP1L1 FZD9 GALNT1 GIMAP7 GMFG GPR152 GTPBP8 H2AZ2 H3-3A H3C6 HACD3 HDAC3 HNRNPA0 HPS6 IMPACT INF2 INPP4A INTS11 IRF2BP2 KAT14 KAT6A KATNA1 KCNC3 KCTD19 KIAA0232 KLHL33 KRI1 KRTAP10-5 KRTAP5-11 KTN1 LAMP1 LCE1D LRRC58 MAP9 MED13L MED26 MED4 MESP2 METTL18 MICOS10 MICU2 MIER1 MOG MSH6 MT-ND3 MT-ND4L MTRES1 NAIF1 NAP1L1 NIF3L1 NLRC3 NMT1 NOBOX NPB NPIPB5 NPM1 NUDT21 NYX OR5L2 PAIP2 PDCD6 PDCL PDE9A PHF10 PHOSPHO1 PHRF1 PIGF PLEKHG5 PM20D2 PNPO POP5 PRIMA1 PROSER1 PRP4K PRPF38B PRPF39 RAP2A RARA RBL1 RBM27 RBMX2 RFXAP RHBDL1 RNF7 RPL11 RPL15 RPL23 RPL34 RPRD1B RPS21 RPS23 RSBN1 RSRC2 SALL3 SAMD11 SCOC SDHAF3 SDHD SEC23IP SEC63 SEMA6B SEPTIN7 SFXN5 SH2D1A SIRT1 SLC16A7 SLC19A2 SLC71A2 SMIM15 SMYD3 SOCS5 SPINK7 SREK1 SS18L2 STAG2 TAAR5 TCEAL6 TCERG1 TCF12 TMBIM4 TMEM128 TMEM151B TNPO1 TRMT10A TRMT1L UBE3A UBXN4 USP14 USP45 VAMP8 WDR93 YIPF4 ZBTB2 ZC3H15 ZDHHC13 ZHX1 ZMAT2 ZNF146 ZNF22 ZNF664 ZNF681 ZXDB ZYG11B

Column: Table_1.xlsx-S2-Unnamed_1
Genes (1843): AADAT AARS2 ABCA8 ABCB10 ABCD2 ABHD18 ABHD3 ABI1 ABLIM3 ACAD8 ACAD9 ACER2 ACIN1 ACKR4 ACMSD ACOD1 ACOT8 ACOX1 ACP2 ACSBG2 ACSL3 ACSM4 ACTL6B ACTR2 ACY1 ADAM29 ADAM32 ADAMTS1 ADAMTS12 ADAMTS4 ADAMTS6 ADAP2 ADISSP ADK ADM2 ADNP2 ADORA3 ADPRM ADRA2A AFDN AFF4 AGBL1 AGBL3 AGT AHDC1 AHRR AK4 AKAP17A AKAP4 AKIRIN1 AKR1C1 AKR1C2 AKR1C3 AKR7L ALCAM ALDH16A1 ALDH2 ALDH4A1 ALG6 ALKBH4 AMER3 AMH AMN AMZ2 ANAPC10 ANAPC13 ANAPC4 ANGPTL6 ANKHD1-EIF4EBP3 ANKRD24 ANKRD30A ANKRD35 ANKRD40 ANKS1B ANO3 ANO4 ANO6 ANTKMT ANXA4 AP1S1 AP2B1 AP4E1 AP4S1 AP5M1 AP5S1 APBB2 APEX2 APH1B APIP APOC1 APOLD1 APP AQP5 ARF6 ARFGAP1 ARHGAP15 ARHGAP21 ARHGAP24 ARHGEF10L ARHGEF19 ARL10 ARL15 ARL5B ARL6IP1 ARL6IP5 ARPC1A ARPC3 ARSF ARV1 ARVCF ASAH2 ASB11 ASPA ATAD1 ATAT1 ATF1 ATG12 ATG2B ATG3 ATP5F1D ATP5MGL ATXN3 ATXN3L B3GALT5 B3GALT9 B3GLCT B9D2 BABAM1 BAG4 BAX BAZ2A BCAS2 BCORL1 BCS1L BDKRB1 BEST3 BEX1 BGLAP BHLHE22 BIK BIRC2 BLMH BLNK BLOC1S1 BLOC1S3 BMPR1A BOC BOD1L2 BPIFA1 BPIFB1 BRD3OS BRD4 BSN BTBD6 BTG1 BTK BTN2A1 BTNL2 BUB3 C11orf21 C11orf58 C11orf97 C12orf56 C15orf62 C18orf32 C19orf18 C19orf33 C19orf73 C1QL4 C1QTNF4 C1orf198 C1orf54 C20orf202 C22orf15 C2CD3 C2CD5 C2orf76 C4BPA C6orf132 C6orf136 C6orf47 C6orf62 C9orf78 C9orf85 CA8 CACNA2D4 CACTIN CALHM5 CAMKK1 CAMSAP1 CAPG CAPN15 CARF CARMIL3 CARS2 CATSPER1 CATSPERE CBX2 CBX5 CCDC120 CCDC134 CCDC144A CCDC15 CCDC152 CCDC160 CCDC17 CCDC171 CCDC180 CCDC181 CCDC33 CCDC71 CCDC81 CCDC82 CCDC85B CCER2 CCL21 CCNA1 CCNG1 CCNG2 CCNI CCNT2 CCR10 CCS CCZ1B CD14 CD163 CD19 CD2BP2 CD36 CD44 CD63 CD68 CD81 CD96 CDC23 CDC42SE2 CDC50A CDCP2 CDH17 CDH22 CDK1 CDK9 CDKN2B CDS2 CDX4 CDY2A CEACAM18 CEACAM4 CEACAM5 CEBPA CELSR3 CENPT CEP162 CEP164 CEP170B CEP57L1 CEP72 CERS2 CFAP119 CFAP210 CFAP300 CFAP44 CFHR1 CGN CHADL CHCHD10 CHD1L CHD8 CHMP3 CHRDL1 CHRNA4 CHRNA7 CHTF18 CHTOP CHUK CIAO2A CIB2 CIC CIMIP2A CIROZ CLASP2 CLCC1 CLCNKB CLDN2 CLDN3 CLEC18C CLEC2B CLEC2D CLEC4M CLEC7A CLIC6 CLMN CLSTN2 CLUH CMKLR1 CMTM1 CMTM4 CMTR2 CNEP1R1 CNGA2 CNIH1 CNOT10 CNOT12 CNOT7 CNPPD1 CNRIP1 CNTD1 CNTN6 CNTNAP2 COL22A1 COMMD3 COPA COPS4 COPS8 COPZ2 COQ10B COQ8B CORO2A CORO6 COX4I1 COX6B1 CPA3 CPAMD8 CPEB1 CPNE1 CPVL CPXCR1 CRACD CRAT CREG1 CREG2 CRIPT CRLF2 CRLF3 CROCC CRYAB CRYBB1 CSN2 CSTPP1 CTNND2 CTSK CTSO CTSS CTU1 CTXN1 CTXN2 CUL4A CUL5 CWF19L2 CYFIP1 CYTH2 DAB2 DACH2 DAO DAZAP2 DBH DCAF12L2 DCAF17 DCAF5 DCC DCDC1 DCHS2 DCLK2 DCUN1D4 DDI2 DDIT4L DDRGK1 DDX39B DDX46 DDX5 DECR1 DEFB130A DEFB135 DEK DENND1A DERA DERPC DFFB DGKQ DHRS9 DHX35 DHX8 DHX9 DIAPH1 DIAPH2 DIRAS2 DKKL1 DLST DMAC2 DMC1 DMPK DMRT3 DMWD DMXL1 DNAH10 DNAH14 DNAJB14 DNAJC11 DNAJC3 DNAJC7 DNASE1L2 DNTTIP2 DOK2 DOK7 DOT1L DPH1 DPPA4 DPY19L4 DROSHA DSN1 DTX1 DUSP11 DUSP12 DUSP21 DUSP6 DYNC1LI2 E2F5 ECHDC2 ECM2 EEF1AKMT2 EEF2 EFHB EFNB3 EGFR EHHADH EID2 EIF1B EIF2B4 EIF2B5 EIF2S3B EIF3F EIF4A2 ELAC2 ELAPOR1 ELAVL2 ELF2 ELMO1 ELMO2 ELMOD2 ELOVL5 ELP2 EMC10 EMD EME2 EMILIN2 EMP2 ENKD1 ENPEP ENPP6 ENSA ENTPD1 ENTPD3 ENTPD4 ENTPD8 ENTREP3 EPB41L1 EPGN EPHA3 EPHA7 EPHB4 EPS8L1 EPS8L3 ERCC6L2 ERG ERICH6B ERLEC1 ERVMER34-1 ESCO2 ESPN ESPNL ESR1 ETAA1 ETNK1 EVX2 EXOC5 EXOC8 EXOSC10 EXT2 EXTL3 F8A2 FAAP24 FADS2 FAM114A1 FAM13A FAM13B FAM149B1 FAM161B FAM171B FAM181A FAM193B FAM20A FAM221A FAM221B FAM234B FAM240A FAM53C FAM76B FAM81B FAM90A1 FANCM FARS2 FBXL17 FBXL2 FBXL22 FBXL6 FBXL7 FBXO2 FBXO25 FBXO32 FBXO4 FBXO41 FBXW10 FBXW11 FBXW9 FCER1A FCGBP FCGR2A FCGR2B FCGR2C FDCSP FEM1A FGB FHDC1 FITM1 FITM2 FKTN FLT4 FNBP1 FNDC10 FNIP2 FOXA3 FOXD1 FOXI3 FOXN2 FOXN3 FOXO6 FOXRED2 FPR3 FRG1 FRZB FSAF1 FSCB FSD1 FSD1L FSHR FUBP3 FUCA1 FUS FUT6 FXYD6 FYB2 FZD1 FZD3 G3BP2 GABARAPL1 GABRA5 GABRB1 GAD1 GALNT14 GALNT9 GAMT GANAB GARIN1B GARNL3 GAS2L3 GAS7 GASK1B GATAD2B GATM GBA2 GCC2 GDF5 GDNF GFRA2 GFY GGT5 GH1 GID8 GIGYF2 GIT2 GJA8 GLB1L2 GLB1L3 GLIS1 GLMN GLRA1 GLRA3 GLT1D1 GLT6D1 GLYR1 GNA13 GNAI3 GNB4 GNG13 GNG2 GNG7 GOLGA6A GOLT1B GORAB GOT1L1 GP1BA GPC5 GPD1L GPHA2 GPI GPNMB GPR101 GPR132 GPR141 GPR15 GPR161 GPR180 GPR55 GPR78 GPRASP3 GPSM2 GPX7 GRID2IP GRIK3 GRIN2C GRM1 GRN GSK3A GSTM5 GSTO1 GTF2IRD2B GUCY1B1 GZF1 H2AZ1 H2BC26 H3-3B H3-4 H3C11 H3C13 H4C12 H4C15 H4C16 HABP2 HAUS6 HBM HCFC1R1 HCLS1 HCN4 HDAC11 HDDC3 HDGFL1 HDHD5 HDIP1 HECTD1 HES2 HEXB HEXD HGH1 HIGD2A HIRA HIRIP3 HLA-B HLA-DMB HLA-DPA1 HLA-DPB1 HLA-DRA HLA-DRB1 HLA-DRB5 HMGB2 HMGN1 HMGN2 HMGN4 HMGN5 HMGXB3 HNMT HNRNPH1 HNRNPH3 HNRNPL HNRNPUL1 HOMER3 HOOK2 HOOK3 HOXA13 HOXB3 HOXB4 HOXD1 HOXD11 HOXD3 HS3ST1 HS3ST3A1 HTR2A HYAL1 HYDIN ID3 IDNK IDUA IER3 IFI30 IFITM2 IFNA7 IFNA8 IFNGR1 IFT43 IGF2R IGFL2 IGHMBP2 IGSF11 IGSF21 IKZF2 IL10RB IL13RA1 IL13RA2 IL17RC IL9R IMPA2 INCA1 INCENP INO80D INSIG2 INSL4 INTS10 INTS3 IP6K2 IQCF2 IRF2BPL IRGQ IRS1 IRX3 ITSN1 IYD JPH2 KANSL2 KCNA7 KCND3 KCNG2 KCNH7 KCNK4 KDELR3 KHK KIAA1549 KIAA1755 KIF11 KIF13A KIF16B KIF24 KIF2A KIF4A KIF9 KIFC2 KIN KIRREL2 KLC1 KLF4 KLF7 KLF9 KLHDC2 KLHL31 KLKB1 KRABD3 KRABD5 KRR1 KRT28 KRT32 KRT4 KRT40 KRT5 KRT9 KRTAP1-3 KRTAP1-4 KRTAP10-3 KRTAP10-7 KRTAP10-9 KRTAP17-1 KRTAP19-2 KRTAP19-8 KRTAP23-1 KRTAP3-2 KRTAP3-3 KRTAP4-3 KRTAP4-9 KRTAP5-1 KRTAP5-3 KRTCAP2 KSR1 L3HYPDH L3MBTL1 LAGE3 LAMB2 LANCL1 LARP7 LAS1L LATS2 LAX1 LCE1C LCN15 LCN6 LCOR LDHC LEAP2 LEMD1 LEMD3 LHFPL2 LHFPL4 LHX6 LIG3 LIG4 LILRB4 LIMA1 LIMK1 LIMS4 LINGO2 LIPA LIPG LIPM LMAN2 LMX1B LOC102723971 LOC400499 LPAR6 LPCAT1 LPL LPP LRBA LRFN3 LRP1B LRRC15 LRRC24 LRRC26 LRRC40 LRRC45 LRRC4C LRRC8C LRRFIP1 LRRFIP2 LSM8 LSMEM1 LSR LTA4H LTB4R2 LURAP1L LYG2 LYPD8 LYRM1 LYRM9 LYSMD2 LYST LYVE1 MAB21L2 MAB21L3 MAD2L1 MAFA MAFB MAGED2 MAGEE1 MAMSTR MANSC4 MAP10 MAP2K4 MAP4K5 MAP6 MAPK4 MARCKS MARK1 MARVELD1 MASP2 MAST1 MATN2 MBD3 MBLAC1 MBLAC2 MBNL2 MBNL3 MCCC1 MCM3 MCMDC2 MCPH1 MCRIP2 MDN1 MECOM MED10 MED13 MED17 MED31 MEGF8 MEIG1 MEIS3 MESP1 METAP2 METTL25 METTL26 METTL3 MGAT4D MGAT5B MICA MICOS10-NBL1 MID1IP1 MILR1 MINDY3 MIP MIS12 MKS1 MLH1 MLST8 MMADHC MMP15 MMP21 MMS19 MMUT MNDA MNS1 MOB4 MOGAT1 MOGS MOK MON1A MOSPD3 MPEG1 MPV17 MPV17L MPZ MRC1 MRFAP1 MRM1 MRPL10 MRPL2 MRPL33 MRPL43 MRPL58 MRPL9 MRPS26 MRPS30 MRS2 MS4A5 MS4A6A MSH4 MT1A MT1F MT1H MTA1 MTA2 MTCH1 MTF2 MTG2 MTMR14 MTO1 MTOR MTR MUC2 MUCL3 MYL6 MYO16 MYO7A MYOZ1 MZF1 N4BP2L2 NAA30 NAA38 NALF1 NANOG NAT14 NAT9 NBAS NBDY NCAPH NCK1 NCKAP1L NCOA6 NDST3 NDUFA3 NDUFA8 NDUFB11 NDUFB5 NDUFC1 NDUFS4 NECAB2 NECAB3 NECTIN2 NEIL2 NEK10 NEMF NEMP1 NENF NEURL2 NFASC NFATC4 NFIC NGF NHLRC1 NHLRC2 NIBAN3 NID1 NID2 NINL NIP7 NIPA2 NIPSNAP3A NKAIN4 NKAPL NKIRAS2 NKRF NKX2-3 NKX6-1 NLGN2 NLK NME4 NME9 NMT2 NOC2L NOL12 NOS2 NOTCH2 NOTCH4 NPHP1 NPHS1 NPIPB12 NPIPB3 NPL NPR3 NPS NPY4R NRBP1 NRP1 NSA2 NSMAF NSMF NSRP1 NSUN2 NTNG1 NUCKS1 NUDCD3 NUDT22 NUDT3 NUDT8 NUP107 NUP210L NUTM2F NVL NXNL2 NXPH1 NXPH2 OAZ1 ODAD4 ODR4 OLFM3 OLR1 ONECUT1 ONECUT3 OPA1 OPLAH OPRD1 OR10G2 OR10J1 OR10J5 OR10T2 OR13H1 OR1G1 OR1L3 OR1M1 OR2A4 OR2AK2 OR2H1 OR2J3 OR2L3 OR2T3 OR4P4 OR51E1 OR51F2 OR51G1 OR52B2 OR52E6 OR52I2 OR52N2 OR56A4 OR5M1 OR5W2 OR6B2 OR7D2 OR7G1 OR8B4 OR8B8 OR9G1 OR9Q1 ORMDL1 ORMDL3 OSBPL10 OSBPL8 OSTCP2 OSTM1 OTOP2 OTP OXT P2RX3 P2RY12 P2RY14 P2RY6 P3H4 PACSIN2 PAEP PAK2 PAPLN PAQR7 PARD3B PARS2 PBX2 PCBD2 PCCA PCDH19 PCDH8 PCDHGA5 PCNT PCNX3 PDCD10 PDE11A PDE6A PDE8A PDGFC PDK4 PDLIM3 PDS5A PDZRN4 PELI2 PELP1 PENK PER3 PEX11B PEX26 PEX3 PEX6 PFDN4 PFN4 PGAM2 PGAP2 PGC PGCKA1 PGM2 PGS1 PHACTR2 PHAX PHKB PHKG2 PHLDB2 PHOX2A PHOX2B PHYHIPL PIAS3 PICK1 PID1 PIGS PIH1D1 PIK3C2A PIK3R5 PIP4K2A PITHD1 PITPNA PITPNM1 PITPNM3 PKHD1 PKIB PKLR PLA2G4A PLA2G4C PLA2G4E PLAC1 PLAC8L1 PLAU PLBD2 PLCD4 PLCG1 PLEC PLEKHA3 PLEKHS1 PLP2 PLPPR4 PLS3 PLSCR4 PLXDC2 PLXNA2 PLXNB2 PNISR PNLIPRP1 POFUT4 POGK POLK POLR2A POLR2C POLR2M POM121 POMGNT2 PON1 PON3 POU1F1 POU3F1 PPARGC1A PPCDC PPHLN1 PPIP5K1 PPIP5K2 PPL PPP1R13B PPP1R27 PPP6C PPP6R2 PPP6R3 PPT1 PRAF2 PRB3 PRCC PRDM11 PRDM16 PRDX3 PREP PRKAA1 PRKACB PRKD3 PRKRA PRL PROC PROK1 PROSER3 PRPF8 PRPS1 PRR14 PRR15L PRR5-ARHGAP8 PRSS16 PRSS27 PRSS36 PRSS37 PRSS48 PRTN3 PRUNE2 PSAP PSD PSMA8 PSMG4 PTGER4 PTGR2 PTGS1 PTK2 PTPMT1 PTPN21 PTPN22 PTPN23 PTPRM PTPRN PYM1 PYROXD1 QSOX2 QTGAL R3HCC1L R3HDML RAB11FIP3 RAB18 RAB31 RAB35 RAB39A RAB3A RAB3C RAB42 RAB5A RAB5C RABEP2 RAC1 RACK1 RAD51C RAD51D RADIL RAI1 RALGDS RALYL RAMP1 RANBP3 RAP1A RAP1B RAPGEF1 RAPGEF3 RAPGEFL1 RASGEF1A RASGRF2 RASL11B RASSF2 RAX RBBP5 RBBP6 RBFA RBM10 RBM12 RBM17 RBM20 RBM33 RBM44 RBM47 RBM6 RBMS1 RBP2 RCBTB2 RCHY1 RCN2 RDH13 REEP5 REEP6 REG1B RELL1 RELL2 REPS1 RERG RESF1 REXO1 REXO5 RFPL4B RGPD1 RGS10 RGS11 RGS21 RGS3 RHEBL1 RHNO1 RHO RHOT2 RIBC2 RILPL2 RIMBP2 RIN2 RMDN1 RMND5B RNASE6 RNASET2 RND3 RNF10 RNF111 RNF114 RNF125 RNF139 RNF148 RNF170 RNF2 RNF222 RNF26 RNFT1 RNFT2 RNPEP ROGDI RP2 RP9 RPE65 RPL12 RPL13A RPL17 RPL29 RPL36AL RPL5 RPL7 RPLP1 RPS15A RPS27L RPS3 RPS5 RPS6KA5 RPS6KB2 RPTOR RPUSD3 RRM2B RRP1B RSBN1L RSPH6A RSPH9 RTKN2 RTL6 RTL8B RTP1 RUFY2 RUFY3 RXFP2 S100G SAC3D1 SACK1F SACM1L SAMD1 SAMD12 SAMD15 SAMTOR SAR1A SARAF SARNP SATB1 SBK3 SCAF11 SCAND3 SCART1 SCG3 SCGB2A1 SCGB2B2 SCIMP SCNN1G SCRN2 SCRT1 SDF2 SDR16C5 SEBOX SEC22A SELENOH SELENOP SEMA4G SENP7 SEPTIN1 SEPTIN9 SERPINB6 SERPINE3 SERPINF1 SERPING1 SET SETD1A SETD4 SETDB2 SF3A1 SF3B3 SFT2D1 SFTPA2 SGMS1 SH3PXD2B SH3TC2 SHFL SHH SHISA5 SHISA7 SHOX SIMC1 SIN3A SINHCAF SIRPD SIRT3 SLC12A8 SLC16A3 SLC16A6 SLC17A4 SLC17A7 SLC22A31 SLC23A1 SLC23A2 SLC25A23 SLC25A3 SLC25A34 SLC26A8 SLC27A5 SLC2A14 SLC30A4 SLC33A1 SLC34A2 SLC35A3 SLC35B2 SLC35B3 SLC35F5 SLC37A1 SLC37A4 SLC39A4 SLC39A7 SLC45A2 SLC66A1 SLC8A3 SLC9A1 SLCO2B1 SLFN11 SLFNL1 SLURP1 SMAD2 SMARCA2 SMARCAL1 SMARCB1 SMARCD1 SMC1A SMCR8 SMIM10L2A SMIM10L2B SMIM20 SMIM3 SNAI2 SNCB SNX14 SNX2 SNX24 SNX25 SNX3 SOBP SOCS4 SOCS7 SON SOX30 SOX4 SP140L SPAG7 SPANXA1 SPATA20 SPDYC SPDYE2 SPDYE8 SPECC1L SPEF2 SPEN SPINK5 SPMAP2L SPMIP11 SPP1 SPRN SPRR2B SPRR2D SPTLC1 SRGAP2 SRL SRP54 SRRM4 SRRT SRSF5 SSPN SSR2 ST3GAL6 ST6GALNAC3 ST6GALNAC6 ST8SIA4 STAC3 STAM2 STAT6 STING1 STK17B STK39 STRA6 STRADB STRN3 STRN4 STUB1 STX12 STX7 SUCLG2 SUCNR1 SUGCT SULF2 SULT1C4 SUN3 SUPT20H SUPT4H1 SUPT6H SUPV3L1 SUSD2 SUSD6 SYCE1 SYCE2 SYK SYMPK SYNGAP1 SYNM SYNPR SYT12 SYT5 TAC4 TAF10 TAF2 TAF7 TAFA4 TAGLN2 TAL2 TAMALIN TAOK1 TARBP2 TARS2 TAS2R9 TATDN1 TBATA TBC1D21 TBCA TBL1Y TBL2 TBX6 TCERG1L TCF3 TDP1 TDRD1 TEFM TEKT1 TEX13B TFEC TGFB1I1 TGFBI TGFBRAP1 TGM6 THBD THOC6 THSD1 THUMPD1 TIGD2 TIGD6 TIMD4 TIMM22 TIPE3 TJAP1 TKFC TKT TLR2 TLR7 TM2D1 TM2D3 TM6SF2 TM9SF4 TMCC3 TMCO1 TMED2 TMED5 TMED9 TMEM106B TMEM131 TMEM141 TMEM151A TMEM161B TMEM165 TMEM175 TMEM176A TMEM185B TMEM205 TMEM242 TMEM255B TMEM268 TMEM38B TMEM41B TMEM51 TMEM59 TMEM65 TMEM74B TMEM79 TMEM87B TMF1 TMOD3 TMPPE TMPRSS11F TMPRSS4 TMT1A TMUB1 TNFRSF11B TNFRSF13C TNFRSF17 TNNI3 TOMM20L TOP1MT TOP2A TOP3A TP53 TP53I3 TP73 TPBG TPMT TPT1 TPTE2 TRAM1 TRAPPC11 TRAPPC14 TRAPPC2 TRAPPC2B TRAPPC9 TRAT1 TRIM24 TRIM36 TRIM42 TRIM67 TRIP4 TRMT11 TRNAU1AP TRUB1 TSACC TSBP1 TSHZ3 TSLIG2 TSPAN32 TSPY3 TTC12 TTC22 TTC24 TTC33 TTC39B TTF1 TTI1 TUBA4B TUBG2 TUSC2 TVP23C TXNDC17 TXNDC9 TXNIP TYW3 U2AF1L4 U2SURP UBA5 UBE2B UBE2E1 UBE2F UBE2J1 UBE2O UBE2Q1 UBE2V1 UBE2W UBQLN1 UBQLN4 UCK1 UFSP1 UGGT2 UGT2B11 UNC119 UNC13C UNC5C UNC5D UPK1B UPRT UQCRC2 USE1 USP33 USP36 USP4 USP48 USP51 USP6 USP8 USP9X UTP25 VAC14 VAX1 VCY1B VDAC3 VIM VIP VIPAS39 VPREB3 VPS37A VPS37B VPS53 VSIG4 VSTM2B VSTM5 VTCN1 WAPL WASF1 WASHC4 WASHC5 WBP1L WBP2 WDR24 WDR70 WDR73 WDR74 WDTC1 WIPF2 WIZ WNK2 WNT3A WSB1 WWC1 WWC2 XAB2 XAGE1A XCR1 XIRP2 XRRA1 YBEY YDJC YIPF1 YIPF5 YTHDF1 YY1AP1 ZACN ZBTB12 ZBTB43 ZBTB45 ZC4H2 ZCCHC10 ZCCHC3 ZCCHC7 ZDHHC17 ZDHHC2 ZDHHC23 ZDHHC3 ZDHHC5 ZDHHC9 ZEB1 ZFAND1 ZFHX4 ZFP41 ZFP69B ZFP92 ZFTRAF1 ZGLP1 ZHX1-C8orf76 ZHX3 ZIC3 ZIC4 ZKSCAN2 ZKSCAN8 ZMYM4 ZMYM6 ZNF107 ZNF117 ZNF135 ZNF140 ZNF143 ZNF154 ZNF185 ZNF219 ZNF222 ZNF239 ZNF264 ZNF274 ZNF287 ZNF317 ZNF350 ZNF383 ZNF385C ZNF407 ZNF419 ZNF444 ZNF451 ZNF485 ZNF490 ZNF514 ZNF543 ZNF550 ZNF576 ZNF578 ZNF646 ZNF654 ZNF658 ZNF671 ZNF678 ZNF689 ZNF692 ZNF699 ZNF747 ZNF749 ZNF75A ZNF765 ZNF768 ZNF774 ZNF775 ZNF787 ZNF80 ZNF800 ZNF814 ZNF879 ZNHIT2 ZNHIT3 ZP3 ZSCAN16 ZSCAN18 ZSCAN32 ZSWIM8
